Paper: PMC4402532 (part 1 of 2)
Gene lists read by software from the paper's tables and supplementary files (Rummagene). Names were converted to human gene symbols, whatever the organism studied; row order is not kept.

Column: supp_gkv212_nar-03402-v-2014-File004.xlsx-supp_table_1-genes_with_Zta_binding_peak
Caption: SUPPLEMENTARY DATA
Genes (1943): A4GALT, AACS, ABCA6, ABCB10, ABCC12, ABCG1, ABHD12, ABHD16B, ABLIM2, ABO, ABR, ABTB1, ACAP3, ACCSL, ACKR3, ACOT7, ACOX1, ACOX3, ACP4, ACR, ACSBG1, ACSBG2, ACSF3, ACSS1, ACTL6B, ACTL9, ACTR3C, ACTRT2, ACVR1C, ACY3, ADA, ADAM12, ADAMTS10, ADAMTS14, ADAMTS17, ADAMTS2, ADAP1, ADARB1, ADARB2, ADCY1, ADCY3, ADD2, ADGRA1, ADGRA2, ADGRB1, ADGRB2, ADGRD1, ADGRG1, ADGRL1, ADI1, ADIG, ADORA2B, ADPRHL1, ADRA2C, ADRM1, ADSS1, AFAP1, AFMID, AGAP1, AGBL2, AGO2, AGPAT2, AGPAT3, AGPAT4, AGPAT5, AGTPBP1, AGTRAP, AHDC1, AHNAK, AHRR, AIF1L, AIPL1, AJAP1, AKAIN1, ALDH1A3, ALDH3A1, ALG1L2, ALKAL2, ALYREF, AMBRA1, AMDHD2, AMHR2, AMN, AMZ1, ANGPT2, ANK1, ANKRD10, ANKRD11, ANKRD30BL, ANKRD33B, ANKRD54, ANO1, ANO2, ANP32B, ANTXRL, ANXA2, AP2A2, AP5Z1, APBB2, APC2, APMAP, APOBEC3A, APOL5, AQP1, AQP3, ARF1, ARHGAP23, ARHGAP39, ARHGAP8, ARHGEF1, ARHGEF10, ARHGEF16, ARHGEF18, ARHGEF4, ARHGEF7, ARID5A, ARL16, ARL4C, ARL6IP5, ARMC6, ARPC1B, ARRB1, ARRDC2, ARRDC4, ASB1, ASB6, ASB7, ASGR1, ASGR2, ASPHD2, ASPNAT, ASPSCR1, ATAD3B, ATAD3C, ATG101, ATG4D, ATP11A, ATP13A2, ATP1A3, ATP2A3, ATP2B2, ATP2B3, ATP2C2, ATP4B, ATP5MJ, ATP5PO, ATP6AP2, ATP6V0C, ATP8A2, ATPAF2, ATXN7L3, AURKAIP1, AXIN1, AXIN2, AXL, BAALC, BAHCC1, BAIAP2, BAIAP2L2, BAIAP3, BAK1, BANF2, BANP, BARHL1, BARX1, BASP1, BBC3, BCKDHA, BCL11B, BCL2, BCL2A1, BDH1, BDKRB2, BEGAIN, BEND7, BGN, BHLHA9, BICRA, BIN1, BIRC5, BLM, BLOC1S4, BMERB1, BMP4, BMP7, BMS1, BNIP3, BOD1L1, BPIFB1, BRD1, BRF1, BRMS1, BRSK2, BSDC1, BSG, BTBD2, BTBD9, C11orf21, C14orf180, C16orf78, C16orf95, C17orf67, C19orf33, C19orf38, C19orf81, C1QA, C1QB, C1QTNF1, C1QTNF8, C1QTNF9, C1orf159, C1orf198, C20orf141, C20orf204, C2CD2, C2CD4C, C3, C3orf22, C6orf118, C7orf33, C9orf50, CA5A, CABIN1, CACNA1C, CACNA1E, CACNA1H, CACNA1I, CACNA2D2, CACNA2D3, CACNG1, CADM1, CALML3, CALN1, CALY, CAMK1G, CAMK2A, CAMSAP1, CAMSAP3, CAMTA1, CAP1, CAPSL, CARD11, CARHSP1, CASKIN1, CASZ1, CATIP, CATSPERD, CATSPERZ, CAV3, CBFA2T3, CBLN1, CBLN4, CBR1, CBS, CBX4, CBX6, CCDC124, CCDC127, CCDC166, CCDC185, CCDC197, CCDC40, CCDC57, CCDC86, CCDC88B, CCDC88C, CCDC97, CCL17, CCL25, CCND1, CCND3, CCR6, CCR7, CCT6A, CCZ1B, CD1C, CD226, CD300A, CD300C, CD300LB, CD55, CD7, CD82, CD83, CDC16, CDC34, CDC42BPB, CDC42BPG, CDC42EP4, CDH11, CDH22, CDH4, CDH5, CDHR2, CDHR3, CDK2AP1, CDKN1A, CDPF1, CDYL, CEBPG, CELF4, CELSR1, CENATAC, CENPC, CEP104, CEP170, CEP170B, CEP68, CERK, CFAP184, CFAP20, CFAP298, CFAP46, CFAP73, CFAP74, CFAP77, CFL2, CGREF1, CHCHD2, CHD8, CHMP1B, CHMP6, CHRFAM7A, CHRM1, CHRNA4, CHRNA6, CHST11, CHST13, CHSY1, CIITA, CLC, CLIP4, CLK3, CLK4, CLMP, CLN8, CLPTM1L, CLXN, CMTM6, CNEP1R1, CNGB1, CNIH3, CNNM4, CNOT10, CNPY1, CNTF, CNTN2, CNTNAP1, CNTROB, COA4, COA8, COBL, COG7, COL18A1, COL22A1, COL26A1, COL27A1, COL4A1, COL4A2, COL5A1, COL5A3, COL6A1, COL6A2, COLEC12, COMP, COMT, COPS8, COPS9, CORO2A, COTL1, COX4I1, CPA1, CPLX1, CPLX2, CPNE5, CPNE6, CPNE7, CPSF4L, CPT1A, CPXM1, CPZ, CRAMP1, CREB3L1, CREB5, CREG2, CRHR1, CRISPLD2, CRLF1, CRMP1, CRPPA, CRTC1, CRX, CRYAA, CRYBB2, CRYGN, CSF1, CSF3R, CSNK1D, CSNK1E, CSNK2A3, CSPG4, CSPG5, CST3, CST7, CST8, CSTB, CSTF2T, CSTL1, CTBP1, CTCFL, CTDP1, CTF1, CTNNBL1, CTRC, CTTN, CUX1, CUX2, CWC22, CXXC5, CYB5R3, CYGB, CYP11A1, CYP3A5, CYP4F11, CYP4F12, CYP4F8, CYS1, CYSLTR2, CYTH1, CYTH2, CYTH4, D2HGDH, DAAM2, DAB1, DAB2IP, DACT2, DAD1, DAGLA, DAO, DAOA, DAP, DAPL1, DAZAP1, DBH, DBNDD1, DCAF5, DCHS1, DCPS, DCT, DCTD, DDI2, DDTL, DDX18, DDX27, DDX31, DDX51, DDX54, DEFA6, DEFB131A, DENND1C, DENND3, DERL1, DGAT1, DGKD, DGKZ, DHX34, DHX35, DIO3, DIP2C, DIPK1C, DIRAS2, DISP3, DLG2, DLGAP2, DLGAP3, DLGAP4, DLK1, DLL1, DLL4, DLX2, DLX4, DMAP1, DNAH10, DNAH17, DNAJA2, DNAJB6, DNAJC22, DNAL4, DNASE1L3, DNASE2, DOC2A, DOC2B, DOK7, DOT1L, DPEP1, DPF1, DPF3, DPH1, DPM3, DPP6, DPYSL4, DRAXIN, DRD4, DRD5, DSC3, DSCAM, DSCAML1, DSN1, DTYMK, DUSP1, DUSP10, DUSP22, DUSP4, DVL1, DYNC2I1, DYNLRB2, DYNLT1, E2F6, EBF1, EBI3, ECRG4, EDEM2, EDN2, EDN3, EDNRB, EEFSEC, EEIG1, EFCAB6, EFHD1, EFHD2, EFNA2, EFNA3, EGFL7, EGFR, EGLN3, EGR3, EHD1, EHD4, EHMT1, EIF3D, EIF4A3, EIPR1, ELAVL1, ELAVL3, ELFN1, ELL, ELMO2, ELMO3, ELN, ELOVL6, EMID1, EML1, EN2, ENC1, ENGASE, ENO1, ENO4, ENPP6, ENPP7, ENTR1, ENTREP1, EP400, EPB41L1, EPHA4, EPHA8, EPHB3, EPN1, EPOP, ERAS, ERCC1, ERCC2, ERCC4, ERGIC3, ERICH1, ESRP1, EVA1C, EVI5L, EXOC3, EXOC7, EYA2, EZH2, F10, F11R, F7, FA2H, FAAP20, FADD, FADS3, FAHD1, FAIM2, FAM110C, FAM117B, FAM131A, FAM131C, FAM163B, FAM167A, FAM184A, FAM20C, FAM234A, FAM53A, FAM8A1, FANCA, FANK1, FARP1, FASN, FASTKD5, FAT1, FAT3, FBLN1, FBLN2, FBLN7, FBRSL1, FBXL14, FBXO25, FBXO31, FCGR2A, FCGRT, FCMR, FCN1, FERD3L, FES, FGD3, FGF18, FGF19, FGF3, FGFR2, FGFRL1, FHAD1, FIGN, FJX1, FN3KRP, FNBP1, FNBP4, FNDC1, FOSB, FOXA2, FOXC1, FOXD2, FOXF1, FOXL1, FOXN1, FOXP4, FRG1, FRMD1, FRMD4A, FSCN1, FSTL4, FURIN, FZD10, FZD8, FZR1, G6PC3, GAA, GABRP, GABRQ, GADD45B, GAK, GAL, GAL3ST2, GALNT15, GALNT17, GALNT18, GALNT2, GALNTL5, GALR1, GARIN1B, GARNL3, GAS1, GAS6, GAS7, GATA5, GATAD1, GCDH, GCNT1, GDAP1L1, GDF15, GDF2, GDF5, GET4, GFUS, GGTLC1, GGTLC2, GHRH, GINS1, GINS2, GIPR, GLI2, GLIS1, GLOD4, GLP2R, GLRX3, GLT1D1, GLT6D1, GMFG, GML, GNA12, GNA13, GNA15, GNAS, GNB1, GNG7, GNG8, GNPTG, GOLGA1, GOLGA7B, GOLT1A, GOT2, GPATCH4, GPC1, GPC3, GPER1, GPIHBP1, GPR132, GPR137B, GPR141, GPR146, GPR153, GPR162, GPR78, GPR84, GPRC5A, GPRC5C, GPRIN1, GPT2, GRAMD1B, GRAMD2B, GRAMD4, GREM2, GRIK3, GRIK4, GRIN1, GRIN2A, GRK2, GRK5, GRK7, GRM4, GRWD1, GSDMD, GSE1, GSG1, GSG1L, GSTT2, GSTT2B, GTF2IRD1, GTF3A, GTPBP3, GUCA2B, GYPC, GZF1, GZMB, H1-10, HAO1, HAPLN3, HAS1, HASPIN, HBQ1, HCN2, HCN4, HDHD5, HECTD1, HELT, HERC2, HEXD, HEYL, HFM1, HIF1AN, HIF3A, HMCES, HMG20B, HMOX2, HMX1, HNF4A, HOMER3, HOXC10, HPCAL1, HRC, HRH1, HRH3, HROB, HS3ST2, HS6ST1, HSD17B2, HSD3B7, HSP90AA1, HSPA12B, HSPA9, HSPB1, HTR2A, HTRA3, HUNK, HUS1B, HYI, IAH1, ICE1, ICOSLG, ID1, ID2, ID4, IDUA, IER3, IER5L, IFITM10, IGFBP4, IGLL5, IGSF21, IGSF9B, IKZF1, IL11RA, IL17B, IL17D, IL17REL, IL1R2, IL21R, IL27, IL6R, INAFM1, INHBB, INO80, INO80D, INPP1, INPP5A, INSC, INSIG1, INSR, INSYN2A, INTS1, IQCE, IQSEC1, IRF2BP1, IRF8, IRGM, IRS2, IRS4, IRX1, IRX2, IRX3, IRX4, IRX5, ISLR2, ITGA11, ITGAE, ITGAX, ITPKB, IYD, JADE1, JAG1, JAKMIP3, JAM3, JCAD, JOSD2, JPH3, KCNAB2, KCND2, KCNG2, KCNIP1, KCNIP2, KCNIP3, KCNIP4, KCNJ12, KCNJ6, KCNK3, KCNK9, KCNMA1, KCNQ1, KCNT1, KCNU1, KCTD10, KCTD15, KCTD2, KDM4A, KDM4B, KIAA0040, KIAA0513, KIF13B, KIF19, KIF1A, KIF21B, KIF23, KIF24, KIF26A, KIF26B, KIF2A, KIF3B, KIFC3, KLC3, KLF11, KLF13, KLF2, KLF6, KLHDC7A, KLHL13, KLHL30, KNDC1, KPNA3, KRT78, KRT82, KRTAP5-10, KRTAP5-11, KRTAP5-7, LAMA5, LAMB1, LAMC3, LAMP1, LAMP5, LAPTM5, LARGE1, LAT2, LATS2, LBX1, LCLAT1, LCP1, LDLR, LDLRAD2, LEPROTL1, LFNG, LGALS1, LGALS3BP, LHB, LHPP, LHX1, LHX2, LHX3, LHX5, LIG1, LIG4, LILRB1, LIME1, LIN7B, LINGO1, LMF1, LMTK3, LMX1B, LPCAT1, LRATD1, LRCH1, LRFN2, LRG1, LRP2, LRP5, LRPAP1, LRRC10B, LRRC14B, LRRC3, LRRC37A3, LRRC38, LRRC47, LRRC74A, LRRK1, LRSAM1, LRTM2, LSM11, LSM14A, LTO1, LUC7L, LVRN, LY6D, LY6H, LY86, LYPD6B, LYZL2, MAB21L4, MACROD2, MACROH2A2, MAD1L1, MADCAM1, MAF, MAFB, MAGEF1, MAJIN, MAL, MAML3, MAN1C1, MAN2B1, MAP1LC3A, MAP1LC3B, MAP2K2, MAP2K7, MAP3K1, MAPK11, MAPKBP1, MARCKSL1, MARK3, MAST1, MATK, MB, MBP, MCF2L, MCRS1, MCTP2, MDGA1, MEAF6, MED16, MED27, MEGF6, MEIG1, MEIS3, MEMO1, METRNL, MEX3B, MFGE8, MFSD6L, MGAT3, MGAT5B, MGLL, MGMT, MGRN1, MICALL1, MICALL2, MIER2, MIIP, MINAR1, MKI67, MLC1, MLLT1, MLYCD, MMD2, MMEL1, MMP2, MMP20, MMP9, MN1, MNX1, MOCS3, MORN1, MORN3, MRM1, MROH1, MROH8, MRPL20, MRPL21, MRPL23, MRPL33, MRPL36, MRPL41, MRPL46, MRPS18A, MRPS2, MRPS23, MSANTD1, MSLN, MTCH2, MTCL1, MTCL2, MTG1, MTG2, MTHFD1L, MTMR14, MTOR, MTSS1, MUC16, MUC2, MUC20, MUC4, MUC5B, MUC6, MXD4, MYBPC3, MYEOV, MYH14, MYH9, MYL10, MYL5, MYL9, MYO1D, MYO1E, MYO9B, MYOCD, MYOD1, MYOM2, MYPN, MYT1, MYT1L, N4BP1, NADK, NADSYN1, NALCN, NALF1, NAP1L4, NAV1, NAV2, NAXD, NCAPH, NCKAP1L, NCMAP, NCOR2, NDRG1, NDUFAF8, NDUFS7, NECTIN1, NEDD4L, NEIL2, NEK6, NEU2, NEURL1, NEURL1B, NEUROD1, NFAM1, NFASC, NFATC1, NFATC2, NFIX, NFKBIA, NFKBIB, NGEF, NGFR, NHSL3, NIBAN2, NID1, NINJ1, NINJ2, NIPA2, NKAIN1, NKX6-2, NLGN3, NLRP1, NLRP3, NLRP6, NMNAT2, NMNAT3, NMRK2, NNAT, NOC2L, NOC4L, NOL4L, NOM1, NOVA2, NPBWR2, NPEPL1, NPR2, NPTN, NPTX1, NR2F6, NR3C2, NRARP, NRP1, NRTN, NRXN2, NRXN3, NSFL1C, NSG2, NSMF, NT5M, NTF4, NTM, NTMT1, NTN1, NTN4, NTNG2, NTRK3, NTSR1, NUAK2, NUB1, NUBP1, NUDT16L1, NUDT7, NUF2, NUMBL, NUP210, NXN, OAS2, OAT, OBI1, OBP2B, OBSCN, OC90, OCA2, OLFM1, OLFM2, OLIG2, ONECUT1, ONECUT3, OPALIN, OPRL1, OR1D5, OR1I1, OR2K2, OR4F29, OSBPL11, OSBPL5, OSGIN1, OTOF, OTOP1, OTOS, P2RX1, P2RX2, P2RX5, PABPN1L, PACRG, PACS2, PACSIN2, PAK4, PAPPA2, PARVG, PAX1, PAX2, PAX7, PBX4, PC, PCARE, PCBD1, PCBP3, PCDH1, PCDH9, PCGF3, PCIF1, PCMTD2, PCNT, PCSK2, PDE10A, PDE1B, PDE3A, PDE4A, PDE6G, PDE8A, PDE9A, PDGFA, PDGFB, PDK2, PDLIM3, PDSS2, PEAK3, PELP1, PEPD, PEX14, PFKFB3, PFKL, PFKP, PGBD5, PGF, PGK1, PGLS, PGPEP1, PGS1, PHACTR3, PHETA1, PHF2, PHF20, PHF21B, PHLPP1, PHYKPL, PIAS4, PICK1, PIK3R2, PIM1, PIM3, PIP5K1C, PIP5KL1, PITRM1, PKD1L2, PKN1, PKNOX1, PKNOX2, PLA2G2C, PLA2G4C, PLA2G4E, PLA2G4F, PLAUR, PLB1, PLCD1, PLCD3, PLCH2, PLD5, PLEKHD1, PLEKHF1, PLEKHG3, PLEKHG4B, PLK5, PLLP, PLXNA1, PLXNA4, PLXNB2, PMEPA1, PMF1-BGLAP, PMVK, PNMA8B, PNPLA6, PNPLA7, PODNL1, PODXL, POFUT1, POLE, POLR2A, POP7, POTEA, POU2AF2, POU2F2, PPDPF, PPFIA3, PPIF, PPIL2, PPP1R14A, PPP1R2, PPP2R2C, PPP2R2D, PPP4R4, PPP5C, PPP6R1, PPP6R2, PPP6R3, PRCD, PRDX5, PREX1, PRIM2, PRIMA1, PRKAG2, PRKAR1B, PRKCD, PRKCZ, PRLH, PRLHR, PRNP, PROSER2, PRPS1, PRPSAP2, PRR29, PRR35, PRR5, PRRX2, PRSS55, PSAP, PSAPL1, PSCA, PSD2, PSMA7, PSMB1, PSMB7, PSMG1, PTDSS2, PTF1A, PTGER4, PTGR3, PTH1R, PTH2, PTK6, PTPRCAP, PTPRE, PTPRM, PTPRS, PTPRT, PTPRU, PTTG1IP, PVALEF, PWWP2B, PWWP3B, PXDN, PXDNL, PXN, PYCR3, QKI, QPCTL, QRICH1, QSOX2, R3HCC1, R3HDML, RAB11A, RAB11FIP2, RAB11FIP3, RAB20, RAB2A, RAB40C, RAB4A, RAB5IF, RAB7A, RABAC1, RABEP1, RABL2A, RAC2, RAI1, RALB, RALGAPA2, RALGDS, RAMP1, RAMP3, RAN, RAP1GAP2, RAPGEF1, RARG, RASA3, RASAL1, RASD2, RASGEF1C, RASGRF2, RASSF5, RBBP8NL, RBFOX1, RBFOX3, RBKS, RBM19, RBM38, RBSN, RCN3, RCVRN, REEP6, RFC3, RFLNA, RFLNB, RFNG, RFT1, RFTN1, RFXANK, RGCC, RGMA, RGS11, RGS12, RGS17, RGS3, RGS9, RHCE, RHO, RHOU, RHPN1, RIMBP2, RIPK4, RIPOR2, RIPOR3, RLIM, RMDN2, RNASE4, RNASEH2A, RNF213, RNF216, RNF31, RNH1, RNPEP, ROCK1, RORB, RP1L1, RPA1, RPH3A, RPL23, RPL38, RPS6KA2, RPS6KA5, RPTOR, RPUSD4, RRAGC, RRAS2, RREB1, RRM2, RRP1, RRP12, RSRP1, RTCB, RTL6, RTN1, RTN4RL1, RTN4RL2, RUBCNL, RUFY1, RUFY4, RUNX1, RUNX2, RUNX3, RXRA, RXRG, RYBP, S1PR5, SACK1C, SACK1D, SALL3, SAPCD1, SARAF, SARDH, SBK2, SBNO2, SBSPON, SCARB1, SCIMP, SCMH1, SCN5A, SCNN1B, SCNN1G, SCRT1, SCT, SCX, SDC3, SDF4, SDHAF2, SDK1, SDK2, SDR42E1, SEC14L5, SEC14L6, SECTM1, SEMA3B, SEMA3G, SEMA4B, SEMA4D, SEMA5A, SEMA6D, SEMA7A, SERHL2, SERPINF2, SETD3, SETD4, SETX, SEZ6L, SFMBT2, SFRP1, SFSWAP, SGCD, SGK2, SH3BP2, SH3BP4, SH3PXD2B, SH3TC1, SHANK1, SHANK2, SHANK3, SHH, SHISA9, SHISAL1, SHKBP1, SIGIRR, SIK1, SIK2, SIPA1L3, SIRPA, SIVA1, SKI, SKOR1, SLC10A1, SLC11A1, SLC12A7, SLC12A8, SLC13A4, SLC15A4, SLC16A3, SLC17A9, SLC18A2, SLC19A1, SLC22A31, SLC23A2, SLC25A25, SLC25A33, SLC25A42, SLC25A48, SLC26A11, SLC27A1, SLC29A4, SLC2A1, SLC2A10, SLC2A2, SLC2A6, SLC30A5, SLC35E2B, SLC35H1, SLC37A1, SLC38A10, SLC38A5, SLC38A7, SLC39A11, SLC3A1, SLC45A2, SLC45A4, SLC47A1, SLC4A1, SLC5A9, SLC67A1, SLC6A18, SLC6A19, SLC6A3, SLC6A6, SLC6A7, SLC7A1, SLC7A10, SLC7A7, SLC8A2, SLCO3A1, SLCO5A1, SLF2, SMAD1, SMAD2, SMAD3, SMAD6, SMARCA4, SMARCD3, SMIM21, SMIM7, SMOC2, SMPD4, SMURF2, SNAI3, SNAPC4, SNORC, SNRPB, SNTG2, SNX16, SNX32, SNX33, SNX8, SNX9, SOCS1, SORCS1, SORL1, SOX1, SOX11, SOX17, SOX9, SPACA7, SPARC, SPATA31D1, SPATC1, SPDYE6, SPEG, SPIC, SPMAP2, SPN, SPNS2, SPP2, SPPL2B, SPRY2, SPRY3, SPSB1, SPTBN4, SRC, SRP68, SSBP4, SSH1, SSR1, SSTR5, SSU72, ST14, ST3GAL1, ST3GAL4, STARD3, STC2, STK24, STK32C, STOX2, STX16, STX2, STX8, STXBP2, SUDS3, SULF2, SULT2B1, SUMF2, SUMO2, SUMO3, SUN1, SUN2, SUN5, SUV39H1, SV2B, SWSAP1, SYCE3, SYF2, SYNC, SYNDIG1, SYNDIG1L, SYNE2, SYNJ2, SYNM, SYNPO, SYNPO2, SYT4, SYT5, SYTL3, TAB1, TAF4, TAF6L, TAFA5, TAS1R3, TBC1D1, TBC1D10A, TBC1D14, TBC1D16, TBC1D3C, TBC1D5, TBX3, TBX5, TCERG1L, TCF3, TCF7L2, TCFL5, TCP10L, TCTN1, TDRP, TEAD3, TECTA, TEKT1, TEKT5, TENT4A, TEPSIN, TERF2IP, TESC, TEX261, TEX29, TFAP2E, TFDP1, TFEB, TGIF2, THAP4, THBS2, THRA, THY1, TIAM1, TIMM44, TIMP2, TJP1, TLE2, TLE3, TM9SF2, TMC6, TMED1, TMEM106C, TMEM114, TMEM121, TMEM132B, TMEM132C, TMEM179, TMEM18, TMEM182, TMEM184B, TMEM204, TMEM214, TMEM235, TMEM240, TMEM242, TMEM243, TMEM250, TMEM255B, TMEM259, TMEM52, TMEM53, TMEM72, TMEM80, TMEM86B, TMPRSS9, TMTC4, TNFRSF10D, TNFRSF18, TNFRSF4, TNFRSF8, TNFSF11, TNFSF12, TNFSF14, TNK1, TNK2, TNP1, TNRC6C, TNS3, TNXB, TOB2, TOGARAM2, TOP1MT, TOX2, TP53AIP1, TP73, TPCN2, TPH2, TPK1, TPM4, TPO, TPPP, TPSAB1, TPSD1, TRABD, TRAF3, TRAPPC10, TRAPPC3, TRAPPC5, TRAPPC9, TRARG1, TREX2, TRH, TRIB1, TRIM11, TRIM32, TRIM42, TRIM43, TRIM8, TRIML1, TRIP13, TRMU, TRPM2, TSHZ1, TSHZ2, TSN, TSNARE1, TSPAN32, TSPAN9, TSSK6, TTC13, TTC34, TTC7B, TTC9B, TTF2, TTLL10, TTPAL, TTYH1, TTYH2, TTYH3, TUBB3, TUBGCP2, TWIST2, UACA, UBAC1, UBAC2, UBALD2, UBASH3A, UBASH3B, UBE2E1, UBE2F, UBE2G1, UBE2I, UBE2J2, UBR5, UCK1, UCMA, ULK1, UMODL1, UNC45B, UNC5A, UNCX, UNK, UNKL, UPF1, UQCC2, UQCRHL, URB2, URI1, USP10, USP18, USP35, USP43, USP6NL, UTS2R, UVSSA, VAMP1, VAMP3, VAV2, VEGFA, VILL, VIPR2, VMAC, VPS53, VRK1, VSTM2B, VSTM2L, VSX2, VWA1, VWC2, VWCE, WASF2, WASHC1, WDR1, WDR25, WDR37, WDR4, WDR45B, WDR5, WDR72, WFIKKN1, WFIKKN2, WIPI2, WNK2, WNT11, WNT3, WNT4, WNT7B, WNT9A, WNT9B, WRAP73, WSCD1, WSCD2, XKR5, XKR8, XPO4, XRCC1, XRN2, XXYLT1, XYLT1, YBEY, YIPF2, YJU2B, YKT6, ZBED4, ZBED8L, ZBTB21, ZBTB40, ZBTB7A, ZC3H12D, ZC3H18, ZC3H3, ZCCHC14, ZDHHC11, ZDHHC22, ZDHHC4, ZDHHC7, ZFAND2A, ZFHX3, ZFP36, ZFP92, ZFPM1, ZFR2, ZFYVE21, ZFYVE28, ZHX2, ZIC3, ZIC5, ZMAT4, ZMIZ1, ZMYND11, ZNF205, ZNF217, ZNF22, ZNF251, ZNF32, ZNF335, ZNF337, ZNF395, ZNF407, ZNF423, ZNF444, ZNF469, ZNF516, ZNF518B, ZNF532, ZNF536, ZNF554, ZNF565, ZNF566, ZNF583, ZNF605, ZNF623, ZNF664, ZNF696, ZNF703, ZNF704, ZNF706, ZNF716, ZNF74, ZNF750, ZNF771, ZNF778, ZNF787, ZNF813, ZNF83, ZNF835, ZNF92, ZYX

Column: supp_gkv212_nar-03402-v-2014-File004.xlsx-supp_table_2-Unnamed_1
Caption: SUPPLEMENTARY DATA
Genes (1542): A2M, A4GALT, ABCA12, ABCA13, ABCA2, ABCA9, ABCC2, ABCC4, ABTB3, ACO1, ACTA1, ACTG2, ACTL8, ACTN1, ACTN2, ACVR1C, ACVR2A, ADAM11, ADAMTS14, ADAMTS17, ADAMTS18, ADAMTS3, ADAMTS6, ADAMTS9, ADAMTSL1, ADAMTSL3, ADAT3, ADCY1, ADCY9, ADGRA3, ADGRB3, ADGRE1, ADGRE2, ADGRG1, ADGRG6, ADGRL2, ADGRL3, ADIPOQ, ADNP2, ADPRHL1, AFAP1, AGAP1, AGO2, AGO3, AGTR1, AHNAK, AHR, AKAP10, AKR7L, AKT3, ALB, ALDH1A2, ALDH1A3, ALDH8A1, ALK, ALPG, ALPP, AMACR, AMBN, AMIGO1, AMPD3, ANK3, ANKEF1, ANKRD12, ANKRD22, ANKRD30A, ANKRD30B, ANKRD34C, ANKRD6, ANKS1B, ANO1, ANO3, ANO5, ANOS1, ANTXR2, ANXA1, ANXA2, AOX1, APAF1, APBA2, APC, APC2, APOB, APOL4, APP, ARB2A, ARFGEF3, ARHGAP20, ARHGAP21, ARHGAP23, ARHGAP26, ARHGAP28, ARHGAP29, ARHGAP31, ARHGAP5, ARHGEF10, ARHGEF12, ARHGEF28, ARHGEF3, ARID3B, ARID4A, ARID5B, ARK2N, ARL13B, ARL5B, ARNT2, ARRB1, ARRDC4, ASB5, ASH1L, ASIC1, ASXL3, ASZ1, ATAD3C, ATAD5, ATCAY, ATF3, ATF7IP2, ATG9B, ATL2, ATP10B, ATP11A, ATP13A3, ATP6V0A4, ATP7A, ATP8B1, ATP8B4, ATP9A, ATXN1, B3GNT2, B3GNT4, B3GNT5, B3GNT9, BAG3, BAG4, BAIAP2, BAIAP2L1, BAZ2B, BBS5, BBX, BCAR1, BCAR3, BCAS1, BCL2A1, BDKRB1, BEGAIN, BEST2, BFSP1, BIN1, BIVM, BMPR1B, BMPR2, BNC2, BNIP3, BNIPL, BPIFC, BRCA2, BRIP1, BROX, BSND, BTBD7, BTBD8, BTNL8, C18orf54, C1QTNF6, C1orf198, C1orf226, C2, C2CD2, C3orf38, C6, C9orf43, CA12, CACNA1C, CACNA1D, CACNA1G, CACNA1H, CACNA1S, CACNA2D4, CACNB2, CALCRL, CAMK2B, CAMSAP2, CAND2, CAPN2, CAPN3, CARD6, CASKIN1, CASP14, CASP3, CASP8, CASS4, CASTOR2, CASZ1, CATSPERG, CAVIN1, CAVIN4, CCDC136, CCDC141, CCDC150, CCDC186, CCDC9, CCNT1, CCNYL1, CCSER2, CD109, CD14, CD164L2, CD200R1, CD200R1L, CD209, CD2AP, CD59, CD68, CD9, CDC42BPB, CDCA2, CDH1, CDH23, CDHR3, CDK12, CDK5R1, CDKN2AIP, CDKN2B, CDON, CDS1, CEMIP, CENPL, CEP128, CEP97, CERS6, CETP, CFAP43, CFAP44, CFAP61, CFH, CFTR, CHAF1B, CHL1, CHM, CHRNA3, CHRNB2, CHST3, CIART, CILP, CIROZ, CLCA2, CLCN4, CLEC2B, CLEC4A, CLIC5, CLIP1, CLOCK, CMBL, CMYA5, CNBD2, CNR2, CNTF, CNTN5, CNTNAP1, CNTNAP2, CNTNAP3, CNTNAP3B, COL11A1, COL12A1, COL1A2, COL2A1, COL3A1, COL4A1, COL5A1, COL5A2, COL6A5, COL6A6, COL9A1, COLEC11, CORIN, CORO2A, CPA4, CPD, CPEB2, CPEB3, CPEB4, CPED1, CPLX3, CPM, CPNE6, CR2, CRABP2, CRB2, CRCP, CREBRF, CRIM1, CRKL, CRMP1, CROT, CRTC3, CRY2, CRYGS, CRYM, CSMD1, CSMD3, CSNK1G1, CSRNP2, CTAGE4, CTAGE6, CTBP2, CTDSPL2, CTNNA1, CTSK, CTSW, CUBN, CUZD1, CX3CR1, CYFIP1, CYP19A1, CYP1B1, CYP2C9, CYP3A4, CYP3A5, DAAM1, DAB2IP, DAPK1, DCC, DCDC1, DCHS1, DCHS2, DCLRE1A, DCLRE1B, DCP1A, DCT, DCUN1D3, DDHD2, DDI2, DDX60, DDX60L, DENND1B, DENND4C, DENND5A, DGKB, DHCR24, DIAPH3, DIP2B, DIP2C, DIPK2A, DISC1, DKK4, DLC1, DLG3, DLGAP2, DLL1, DLX2, DMBT1, DMD, DMRT1, DMXL2, DNA2, DNAAF19, DNAAF9, DNAH10, DNAH12, DNAH14, DNAH17, DNAH3, DNAH5, DNAH6, DNAH7, DNAH8, DNAI4, DNER, DOCK1, DOCK10, DOCK3, DOCK4, DOCK5, DOCK7, DPF1, DPF3, DPP8, DPY19L2, DPYSL3, DRC7, DRC9, DRP2, DSE, DSG1, DSG2, DSG3, DSG4, DSP, DST, DTNA, DUSP16, DUSP19, DUSP5, DUSP6, DUSP8, DYNC2H1, DZIP1, E2F7, EBF2, EBF3, EBF4, ECPAS, EDAR, EDN1, EDNRB, EDRF1, EFCAB5, EFNB2, EFR3B, EGF, EGR1, EGR2, ELMOD1, EML1, EML5, EMP1, ENC1, ENPP1, ENPP2, ENPP5, ENPP6, ENTREP2, EOGT, EP300, EPB41L1, EPB41L2, EPB41L5, EPHA4, EPHA7, EPHB3, EPHX1, EPM2AIP1, EPS8, ERBB3, ERBB4, ERC1, ERC2, ERCC6L, EREG, ERVFRD-1, ESCO2, ESR2, ESRRG, ETS2, ETV5, EVI5, EXOC6B, F13B, F5, F8, FAAP24, FAM114A1, FAM135B, FAM13A, FAM13B, FAM169A, FAM171A1, FAM174B, FAM184B, FAM219A, FAM53A, FAM90A14, FAM90A7, FAM91A1, FAN1, FANCB, FARP1, FAT2, FAT4, FBLN1, FBN1, FBN2, FBXL17, FBXO28, FBXO32, FCER1G, FCGR2A, FCHO2, FEM1C, FER, FER1L6, FERMT1, FERMT2, FGD4, FGD6, FGF14, FGF18, FGF5, FGFR1, FHDC1, FHL2, FILIP1, FLRT3, FLT1, FMN1, FN1, FNBP1L, FNDC1, FOS, FOSB, FOSL2, FOXD4L1, FOXD4L3, FOXD4L6, FOXL1, FOXP2, FRAS1, FREM2, FRK, FRMD4A, FRMD4B, FRMD6, FRMPD1, FRS2, FRY, FSCN1, FSIP1, FUT9, FYB1, FZD1, FZD10, GAB2, GABBR2, GABRA1, GABRB2, GABRG1, GADD45B, GALNT6, GAN, GATA3, GATM, GBP1, GBP2, GBP4, GBP5, GCM1, GDAP1L1, GDF2, GDF5, GDF9, GFAP, GFPT2, GGT7, GHRL, GJA1, GLDC, GNRH1, GOLGA6C, GOLGA7B, GPAM, GPATCH2, GPATCH2L, GPATCH8, GPC4, GPC6, GPR158, GPR176, GPR183, GPR19, GPR3, GPR68, GPR75, GPR83, GPR87, GPRC5C, GRB10, GREB1, GRHL1, GRIN2A, GRIN2D, GRM4, GRM5, GSAP, GSG1, GTF2IRD2, GTF3C4, GUCY1A1, H1-0, H2AC18, H2AC19, H2BC11, H2BC17, H2BC18, H2BC21, H3C4, H4C12, HAL, HAPLN3, HAS2, HAUS6, HAVCR2, HCFC2, HECTD2, HECW2, HEG1, HELZ, HES6, HHLA2, HIVEP1, HMCN1, HNRNPLL, HOMER1, HOXB7, HPSE, HS3ST2, HS6ST3, HSD17B13, HSPA12A, HSPA1A, HSPA1B, HSPA6, HSPB1, HUNK, HYDIN, IAPP, ICA1L, ICE1, IER3, IER5L, IFFO2, IFT54, IFTAP, IGF1R, IGSF1, IGSF10, IGSF3, IKZF5, IL11, IL15RA, IL17RC, IL18R1, IL18RAP, IL1R1, IL1RAP, IL5RA, IL6R, IMPG2, INAVA, INMT, INPP5F, INSL5, INTS6, IPCEF1, IQGAP2, IRAG1, IRAK2, IRF4, IRF6, IRX4, ISLR2, ITCH, ITGA2, ITGA6, ITGAM, ITGAV, ITGB8, ITIH3, ITK, ITM2C, JAG1, JAK2, JAM3, JMJD1C, KALRN, KANK1, KASH5, KAZN, KCNH1, KCNH3, KCNJ10, KCNK1, KCNK10, KCNK2, KCNMA1, KCNQ4, KCNS1, KCNV2, KCP, KDM4D, KDM5A, KDM5B, KDM7A, KDR, KHDC4, KIAA0232, KIAA0319, KIAA0513, KIAA0825, KIAA1328, KIAA1549, KIAA1671, KIDINS220, KIF16B, KIF18A, KIF1B, KIF26B, KIF5A, KIF5C, KIF9, KIFC3, KIRREL3, KLB, KLF5, KLF9, KLHL11, KLHL15, KLHL20, KLHL28, KLHL3, KLHL31, KLHL7, KLK2, KLLN, KMO, KNL1, KRABD2, KRT18, KRT8, LAMA1, LAMA2, LAMA3, LAMB1, LAMB2, LAMC1, LAMP5, LAPTM4B, LATS1, LCA5, LCOR, LCTL, LDHAL6B, LDLRAD4, LEPR, LGR4, LHFPL2, LHX1, LIFR, LILRA6, LIMD1, LIN52, LIN9, LIPH, LMLN, LMOD3, LNPEP, LNX1, LONRF2, LOX, LPAR1, LPCAT2, LPGAT1, LPIN2, LPIN3, LPL, LPP, LRP2, LRP4, LRP6, LRRC31, LRRC49, LRRC70, LRRC8B, LRRC8C, LRRC8E, LRRK2, LRTM3, LSAMP, LSMEM1, LTBP2, LTBP3, LTN1, LUZP1, LYST, LZTFL1, MACF1, MACROD2, MAGI1, MALL, MAML1, MAP1B, MAP3K2, MAP3K20, MAP3K7CL, MAP3K8, MAP6, MAP7, MAP7D2, MAP9, MATCAP2, MB, MBD5, MBOAT1, MCC, MCF2L2, MCM10, MECOM, MED12L, MED13, MED13L, MEFV, MEGF9, MEIOB, MEIOC, MERTK, MET, METTL16, METTL21C, MEX3D, MFAP3L, MGAM, MGARP, MGAT4A, MIB1, MICAL2, MICALL1, MID1, MINDY2, MITF, MLC1, MLKL, MMP25, MMP9, MOB3B, MOBP, MPDZ, MPP7, MRAS, MRC1, MRGPRX3, MS4A14, MSANTD3-TMEFF1, MTBP, MTCL2, MTMR10, MTSS1, MUC20, MUC4, MX2, MXD1, MYADM, MYBPC2, MYBPH, MYH10, MYH11, MYH15, MYH3, MYH8, MYLK2, MYO10, MYO1B, MYO3B, MYO5B, MYO5C, MYO6, MYOM1, MYOZ3, MYT1, N4BP2L1, NAAA, NAALAD2, NALCN, NANOG, NAV2, NAV3, NBEAL1, NBPF1, NBPF10, NBPF11, NBPF14, NCBP3, NCEH1, NCF2, NCKAP5L, NCMAP, NDST3, NEB, NEBL, NEDD4, NEDD9, NEFH, NEFL, NEFM, NEK11, NFASC, NFATC2, NFIA, NFIC, NFIX, NFKBIZ, NHLH1, NHLRC2, NHSL1, NHSL3, NID1, NINL, NKIRAS1, NLRC4, NLRP2, NLRP7, NOCT, NOL4L, NOS1, NOTCH2, NOTCH3, NPAS3, NPAS4, NPHP1, NPR3, NR3C2, NR4A3, NR5A2, NRCAM, NRIP1, NRP2, NRXN1, NSUN4, NT5E, NTRK2, NUSAP1, NUTM1, NWD1, NWD2, OBI1, OCLN, ODAPH, OLFML2B, OPRK1, OR2B6, OR2C1, OR51I1, OR5AU1, ORC1, ORM1, OSBPL1A, OSMR, OSR2, OTOGL, OTUD6B, OTUD7B, OTULINL, OVGP1, PADI2, PADI3, PAK6, PALM2AKAP2, PAPPA, PAPSS2, PAQR5, PAQR7, PARD3, PARD3B, PARP14, PAX3, PAX6, PCDH1, PCDH15, PCDH17, PCDH19, PCDH8, PCSK5, PCSK6, PDE10A, PDE11A, PDE1B, PDE1C, PDE3A, PDE4D, PDE4DIP, PDE5A, PDGFRB, PDYN, PDZD2, PDZK1, PDZRN3, PEG10, PEG3, PELI2, PEX5L, PFN2, PGAP1, PGM2L1, PHACTR2, PHLDB2, PHOSPHO1, PI15, PIANP, PIEZO2, PIK3R3, PIP4P2, PITX1, PIWIL2, PIWIL3, PKD2, PKHD1, PKIB, PKNOX1, PLA2G4C, PLA2G4D, PLA2G4E, PLAT, PLAUR, PLCB4, PLCD4, PLCE1, PLCH1, PLCL1, PLD1, PLD6, PLEKHA5, PLEKHH2, PLEKHM3, PLIN2, PLK2, PLPP3, PLPP5, PLPPR4, PLS1, PLXDC1, PLXNA4, POGLUT2, POLG2, POLR2A, POPDC1, POTEE, POTEF, POTEM, POU6F1, PPARA, PPARG, PPM1E, PPM1H, PPP1R12A, PPP1R1B, PPP1R9A, PRDM1, PRDM7, PRICKLE2, PRKAB2, PRKACB, PRKAR2A, PRKCH, PRKD1, PRKG1, PROS1, PROX1, PRPH, PRR15L, PRRG4, PRRT2, PRTG, PRUNE2, PRXL2A, PSD3, PSTPIP1, PSTPIP2, PTCH1, PTCHD4, PTGER3, PTGFR, PTGIS, PTGS2, PTPN12, PTPN13, PTPN14, PTPN21, PTPN3, PTPRB, PTPRD, PTPRF, PTPRH, PTPRK, PTPRT, PTPRZ1, QKI, RAB11FIP1, RAB15, RAB3B, RABGEF1, RAD54B, RAI14, RAP1GAP, RAPGEF4, RASA3, RASAL2, RASD2, RASGRF2, RASL11A, RASSF8, RB1CC1, RBAK, RBL1, RBM12, RBM15, RBM20, RBM27, RBM43, RBM48, RBMS1, RBMS3, RBSN, RC3H2, RDH16, RDX, RECK, REV3L, RFPL4A, RFTN2, RGL1, RGPD1, RGPD4, RGPD5, RGS12, RGS2, RGS4, RGS5, RGS9, RHBG, RHEX, RHOBTB3, RHPN2, RIC8B, RICTOR, RIMBP2, RIMS1, RIMS4, RIN2, RIPOR3, RLF, RNF103-CHMP3, RNF11, RNF144A, RNF157, RNF169, RNF2, RNF43, RNPC3, RO60, ROBO2, ROR2, RORA, ROS1, RRAGC, RSAD2, RSBN1, RSPH3, RSRP1, RUNDC3B, RXFP1, RYR2, RYR3, S1PR3, SACK1C, SALL4, SAMTOR, SASH1, SAXO2, SBSN, SBSPON, SCAI, SCAPER, SCARA5, SCARB2, SCEL, SCG5, SCIMP, SCN1A, SCN2A, SCN3A, SCN3B, SCN7A, SCN8A, SCN9A, SDC4, SDSL, SECISBP2, SECTM1, SEMA3B, SEMA3D, SEMA4D, SEMA5A, SEMA5B, SEMA6D, SEMA7A, SEMG1, SERHL2, SERPINA9, SERPINB6, SERPINB8, SERPINF1, SERTAD1, SETBP1, SFN, SFRP1, SGIP1, SGK1, SGK3, SGMS2, SGO2, SH3BGRL2, SH3D19, SH3KBP1, SH3PXD2A, SH3YL1, SHISA2, SHROOM2, SHROOM3, SHROOM4, SI, SIGLEC1, SIK2, SIRPA, SKIL, SLAMF7, SLC12A7, SLC12A8, SLC15A1, SLC16A4, SLC18A2, SLC1A2, SLC1A3, SLC22A1, SLC25A53, SLC26A4, SLC26A7, SLC26A9, SLC27A2, SLC28A3, SLC31A2, SLC34A2, SLC35D2, SLC35F1, SLC37A2, SLC39A12, SLC41A2, SLC45A3, SLC47A1, SLC4A10, SLC4A4, SLC4A7, SLC5A1, SLC5A5, SLC60A1, SLC6A14, SLC6A4, SLC6A7, SLC7A14, SLC7A2, SLC9A1, SLC9A2, SLIT1, SLITRK3, SLITRK6, SLK, SLX4IP, SMAD7, SMCO3, SMO, SMURF1, SMURF2, SMYD4, SNAI1, SNTB2, SNX16, SNX29, SNX9, SORBS1, SORBS2, SORL1, SORT1, SOX5, SOX6, SP4, SPAG1, SPARCL1, SPATS2L, SPDYE8, SPINK5, SPIRE1, SPNS2, SPOCD1, SPOCK1, SPON1, SPOPL, SPP1, SPRED1, SPTA1, SPTY2D1, SRC, SRGAP1, SSC4D, ST8SIA1, STAT5A, STC1, STEAP2, STEAP3, STK31, STMN2, STON1, STON2, STRN, STXBP4, STXBP5, STXBP5L, SULF1, SV2B, SVEP1, SVIL, SWT1, SYNJ1, SYNJ2BP, SYNM, SYNPO2, SYT1, SYT11, SYT12, SYTL2, SYTL3, TAF3, TAF5, TANC2, TAOK1, TAS1R1, TBC1D10A, TBC1D9, TBCCD1, TBX18, TCAF1, TCAF2, TCHH, TDRD7, TENM2, TENM4, TENT5B, TENT5C, TET1, TET2, TEX14, TEX29, TFCP2L1, TFEC, TGFB2, TGFBR2, TGFBR3, TGM2, THAP1, THAP2, THBD, THBS1, THBS2, THNSL2, THRA, THRB, THSD1, THSD4, THSD7A, TIAM1, TIAM2, TIGD3, TIMP3, TINCR, TIPARP, TJP1, TLCD4, TLCD5, TLL1, TLR2, TMC5, TMCC3, TMEM212, TMEM236, TNFAIP3, TNFRSF10D, TNFRSF1B, TNFSF15, TNKS, TNN, TNNT1, TNPO1, TNRC6B, TNRC6C, TNXB, TOB2, TOGARAM2, TPPP, TRAK2, TRARG1, TRIM2, TRIM24, TRIM55, TRIM68, TRIM69, TRPC1, TRPM6, TRPM8, TSHZ2, TSPAN13, TTC39B, TTC39C, TTF2, TUFT1, TYW1B, UBN2, UCP3, UGT2A3, UHMK1, ULK2, UNC13C, UNC5C, UNC79, UNC80, USF3, USH2A, USP17L2, USP29, USP31, USP37, USP38, USP49, USP6, USP8, UST, UTS2B, VANGL1, VANGL2, VAV3, VCAN, VCPIP1, VEZF1, VPS13B, VRK2, VWA5A, VWA7, VWF, WASL, WDFY3, WDR76, WDSUB1, WFIKKN1, WFIKKN2, WNK3, WNT2, WT1, WWC2, WWC3, WWTR1, XIRP2, XKR3, XKR8, XRN1, YAP1, YPEL2, YPEL4, ZBTB11, ZBTB37, ZBTB38, ZBTB41, ZBTB43, ZBTB8B, ZC3H12C, ZCCHC14, ZDBF2, ZEB1, ZEB2, ZFP2, ZFP82, ZFYVE9, ZIC3, ZKSCAN5, ZNF12, ZNF136, ZNF14, ZNF143, ZNF148, ZNF155, ZNF160, ZNF165, ZNF20, ZNF233, ZNF234, ZNF267, ZNF28, ZNF280B, ZNF292, ZNF317, ZNF333, ZNF34, ZNF35, ZNF383, ZNF430, ZNF432, ZNF433, ZNF438, ZNF440, ZNF441, ZNF460, ZNF468, ZNF471, ZNF473, ZNF486, ZNF510, ZNF521, ZNF525, ZNF541, ZNF551, ZNF556, ZNF567, ZNF57, ZNF570, ZNF571, ZNF606, ZNF610, ZNF614, ZNF615, ZNF616, ZNF618, ZNF626, ZNF627, ZNF654, ZNF669, ZNF670, ZNF699, ZNF701, ZNF704, ZNF705A, ZNF705D, ZNF714, ZNF77, ZNF791, ZNF8, ZNF80, ZNF813, ZNF831, ZNF844, ZNF845, ZNF850, ZNF92, ZNF93, ZPLD1, ZRANB1, ZSCAN31, ZYG11A
